Paper: PMC5018672
Gene lists read by software from the paper's tables and supplementary files (Rummagene). Names were converted to human gene symbols, whatever the organism studied; row order is not kept.

Column: peerj-04-2459-s001.xlsx-Biochemical_OTUs-Biochemical_data_input_for_Detrended_Correspondence_Analysis_of_the_TRFLPs_profiles; peerj-04-2459-s001.xlsx-OTUs_abundance-OTUs_abundance_for_each_site_or_replicate
Caption: The raw data has been supplied as **Data S1**  Raw data for statistical analysis  Click here for additional data file
Genes (12): ACKR2, C3, C4A, C5, C6, C7, DIO2, DIO3, MAB21L3, NDUFA2, SEMA4D, UBA7
